Gene lists read by software from the paper's tables and supplementary files (Rummagene). Names were converted to human gene symbols, whatever the organism studied; row order is not kept.

Genes (147): KLHL13, PRPS1, GABARAPL1, LDHAL6A, RNF128, OXCT1, GPR61, SNX33, PDHA1, AMIGO3, DDX43, RBMX, CSTF2, H3-3B, WDR5, KLHL31, MYADM, CDK5R2, MKRN1, CAPZA1, OTUD6B, FEM1A, PLEKHA8, ACTB, ZNF570, CETN2, ZNF75D, TIGD6, IRS4, RAP2A, RRAGB, ZBTB4, CHRM2, COX17, PTGIS, TFDP3, STX6, KIF2B, CNR1, PABIR2, SLC10A2, HNRNPA3, NGF, DUSP18, RPA2, KIF4A, KCNA7, SLC5A4, SPTSSA, HDGFL1, ANP32A, CHP2, GSPT1, SPPL2A, HACD1, TOB1, PGK1, IRF2BPL, DHFR2, FZD5, OR2A4, NEUROG2, GPR85, USP29, TMEM14B, EPCAM, ABHD16B, KCNJ15, NAP1L2, KRT8, RBM15, TRAM1, UBQLN1, FOXR1, HUS1, ACTA1, HTR1E, SPIN1, CNBP, RTN4RL1, TKTL1, TAF7L, GJA3, UBE2S, KCNG1, CHST12, RPL24, CD93, IPO5, GLUD1, CLK2, ACTA2, KCTD15, ZNF417, NKAP, PFN1, BTF3L4, PABPC1, PRKACA, SOX8, ADRB2, CHM, BDKRB1, PABPC5, GPR161, APLNR, DNAJB6, GPR6, GMCL1, YWHAG, NXPH2, GARIN4, PKDREJ, SSTR5, RPP25L, NACA, PRMT1, ZNRF4, PCBP1, UBL4A, MYCL, PPP1R3D, BCAS4, RHOB, FIGNL1, TPT1, ZNF25, TNNC2, DPH3, LRRTM2, SLC25A15, PRLHR, SUDS3, TNFAIP8, CSNK1A1, ZNF138, HSPA6, YY1, CBLL1, KLF16, HTR5A, LRRN2, ITPRIP, C18orf32, RPL21, SP7, PPP1R27
Column: pone.0005040.s006.xls-Human-Ensembl_Gene_ID1
Caption: in human, mouse, and fruitfly have transcription and/or protein evidence for their functionality (see **Table S5**)  (0.21 MB XLS)  Click here for additional data file

Genes (121): NAP1L1, GPR101, CAPZA3, RPP25, PCBP2, ADRB3, RANBP6, PPP3R2, KCNJ11, GPR62, GSPT2, GK, CBLL2, PBX2, CHRM5, SPTSSB, HDGF, TACSTD2, HSPA1L, PRKACG, SNX18, SDHC, NPY1R, SP5, ARL14, PABPC3, KLHL9, LRRTM3, KLHL34, SLC25A2, RRAGA, PPP1R3B, TRAM1L1, NKAPL, LDHAL6B, HUS1B, KCNA3, SLC5A3, KCNF1, FZD8, RNF133, SPIN3, ZNF623, GLUD2, S100A11, DNAJB7, OTUD6A, OSTC, FOXR2, UTP14A, ZNF594, TIPE2, ITPRIPL1, GJA4, SMIM11, GPR25, IRS1, ABHD16A, RAP2B, GPR3, GARIN3, CNR2, KCTD4, ACTBL2, DDX53, SFN, CETN1, CALML3, NEUROG1, CD248, CDK5R1, RNF167, AMIGO1, KIF2C, FIGN, HTR1F, ACTL7B, CHST14, CYP8B1, COX7A1, SOX12, NTF3, SPPL2C, UBL4B, NXPH3, RBMXL2, TAF7, PFN3, PABIR1, PDHA2, CSNK1A1L, PGK2, AGTR2, TOB2, IRF2BP2, NPY2R, FEM1B, RPA4, WDR5B, GPR173, ZBTB38, H3-5, ZCCHC13, UBQLN2, BLOC1S4, ZNF358, CHML, RHOD, RTN4RL2, TKTL2, USP26, SLC48A1, LRRN3, TFDP1, NRARP, CSTF2T, HTR1D, OXCT2, DUSP21, GPR35, PRMT6
Column: pone.0005040.s006.xls-Human-Ensembl_Gene_ID2
Caption: in human, mouse, and fruitfly have transcription and/or protein evidence for their functionality (see **Table S5**)  (0.21 MB XLS)  Click here for additional data file

Paper: PMC2657826
